Gene lists read by software from the paper's tables and supplementary files (Rummagene). Names were converted to human gene symbols, whatever the organism studied; row order is not kept.

Genes (19): CCL20, CCL4, CXCL1, CXCL8, ELOVL7, EREG, F3, HEY1, IL1A, IL1B, INHBA, KANK1, PTGS2, PTX3, SERPINB2, SGPP2, SOD2, TNF, TNFAIP6
Column: v1.xml-Table_1-Gene_ID

Paper: PMC3684976
